Paper: PMC12810942
Gene lists read by software from the paper's tables and supplementary files (Rummagene). Names were converted to human gene symbols, whatever the organism studied; row order is not kept.

Column: ijmm-57-03-05727.nxml-Table_I-Gene
Genes (7): LIAS, DLAT, ATP7B, ATP7A, CDKN2A, FDX1, GLS
